Paper: PMC10235545
Gene lists read by software from the paper's tables and supplementary files (Rummagene). Names were converted to human gene symbols, whatever the organism studied; row order is not kept.

Column: DataSheet_1.docx-0-Node_name
Caption: there were no outlier samples. The sample dendrogram and trait heatmap were shown in **Supplementary Figure 1**  Click here for additional data file
Genes (13): RPL10 IL2RB FCGR2B RPL17 INPP5D RPS8 CD247 RPS3A CD74 CD40LG MRPL16 CCR7 RPL35

Column: DataSheet_1.docx-1-Gene_name
Caption: there were no outlier samples. The sample dendrogram and trait heatmap were shown in **Supplementary Figure 1**  Click here for additional data file
Genes (9): FCGR2B INPP5D RPL35 RPS3A CD247 MRPL16 CD74 IL2RB RPS8
